Paper: PMC9537453
Source: Rummagene, which extracts columns of genes from supplementary tables. Genes are given as human symbols even where the study used another organism, and not in the table's order.

Column: DataSheet1.docx-0-Gene
Caption: Click here for additional data file
Genes (10): ADAM10 ADAM12 COL1A1 COL1A2 CXCL8 GAPDH IL1B IL6 MMP1 MMP3

Column: DataSheet1.docx-1-ACE2
Caption: Click here for additional data file
Genes (19): ACTA2 ADAMTS1 ADORA2B AGTR1 AKT2 ARF3 ARF5 ASZ1 B3GALT4 BBC3 BCL2 BMPR1B CCN1 CCND1 CCR5 CD47 CDKN2A CHMP1A COLEC12

Column: DataSheet1.docx-1-CSF1R
Caption: Click here for additional data file
Genes (19): CSRP2 CTNNB1 CTSD CTSK CXCL16 CYP1B1 CYP51A1 DIO3 DNASE1L3 DPP4 DUSP1 EDN1 EFNB2 ELN ENTPD1 ERBB2 ETS1 FASLG FBLN1

Column: DataSheet1.docx-1-FGF5
Caption: Click here for additional data file
Genes (17): FGF7 FMR1 FOS FOSL1 FOSL2 FZD8 GAPDH GJC1 GNE GRB2 GREM1 HBEGF ID2 IGF1 IGF1R IGFBP3 IGFBP5

Column: DataSheet1.docx-1-IL1A
Caption: Click here for additional data file
Genes (19): IL1B IL32 IL33 IL6R IRF1 ITGB8 KCNA3 KITLG KRAS LGALS3BP M6PR MC1R MMP13 MNT MTOR MYB MYC MYD88 NDUFS4

Column: DataSheet1.docx-1-NEDD9
Caption: Click here for additional data file
Genes (19): NFE2L3 NOTCH1 NT5E NTRK3 NTSR1 P4HB PARP2 PDE7A PDGFC PDGFRB PHB1 PIK3R2 PLA1A PPARG RAB6A RCAN2 RXRA SDC1 SDCBP

Column: DataSheet1.docx-1-SH3BP4
Caption: Click here for additional data file
Genes (15): SHOX SLC9A1 SMAD1 SMAD4 STC2 SYVN1 THBS1 TIMP2 TNFRSF10A TNFRSF10B TOB1 TP53 TSLP VAMP2 VEGFA

Column: DataSheet1.docx-2-5004c_tRFtarget_potential_gene_targets
Caption: Click here for additional data file
Genes (208): A1CF ABAT ACO1 ACSS1 ADAP2 ADGRV1 AKT2 ALDH1B1 ALDH3B1 ANKFY1 ANKRD11 ANP32A AP2A1 AP2A2 AQP7 ASAP1 ASAP3 ASB15 ASPH ATG10 ATP7A ATP8B1 ATRN ATXN7L2 B3GALT5 BMP2K C2orf15 CABLES1 CBX7 CCDC127 CCDC85C CD163L1 CDK5RAP3 CEP20 CHD5 CHRDL2 CIRBP CLVS2 CMIP COL24A1 CORO6 COXFA4L2 CR1 CRISPLD2 CX3CL1 CYB5R4 CYP4B1 DDX19A DGKI DHRSX DIPK2B DMGDH DUOX1 EIF4A1 ELAPOR2 EMID1 EML2 ENC1 ENPP3 EP400 ERBB3 ESPL1 F2RL2 FAM20A FBXW5 FHL2 FNDC9 FOXK1 FOXP2 FTO FYTTD1 G3BP2 GLI2 GLI4 GNPTAB GOLGA6A GOLGA6L10 GOLGA6L4 GOLGA8A GOLGA8B GOLGA8O GPATCH2L GRM7 H2BC5 HADHA HDAC8 HERC4 HIPK2 IFFO1 IKZF3 INPP5K IRAK3 ITGA7 ITGB1BP1 ITPR1 ITSN2 JPH2 KAT2A KCNJ1 KCNMB3 KPNA1 KRTAP9-4 LARP4B LDLR LIAS LIMK1 LMBR1L MAP3K9 MED17 MFSD8 MPDU1 MS4A13 MSH3 MXD3 MYO1C MYO5A NAP1L1 NBPF10 NBPF11 NBPF12 NBPF9 NDRG2 NDUFA10 NGB NOLC1 NRIP3 NUCB2 OGFRL1 PEF1 PEG10 PLPBP POU3F2 PPP2R1A PRKAB2 PTCD3 PTPN2 PTPRT RASGEF1B RCAN2 REPIN1 RETREG2 RGS6 RSPO3 RTL4 SEL1L SEPTIN7 SF3B1 SFSWAP SGMS2 SIAH2 SIRT3 SIRT6 SLC14A1 SLC23A3 SLC25A16 SLC25A26 SLC30A4 SLC35D2 SLC35G1 SLC39A3 SLC39A7 SLC7A11 SMARCC1 SMIM3 SMPD4 SNPH SNTG2 SNX21 SPG7 SPSB4 SRSF3 ST8SIA2 STARD5 STPG1 TAOK1 TCF4 TENT4B THAP8 TMC5 TMEM192 TMEM200C TMEM221 TMX1 TPD52L2 TRAF3 TRIM25 TRRAP TTC9 TUT4 TXNDC15 UBQLN1 UGT1A4 ULK3 USP7 VAX2 VPS50 VPS8 WDR72 ZBTB42 ZEB2 ZFYVE21 ZNF229 ZNF283 ZNF410 ZNF500 ZNF568 ZNF585B ZSCAN23

Column: DataSheet1.docx-2-5003c_tRFtarget_potential_gene_targets
Caption: Click here for additional data file
Genes (204): A1CF ACAD8 ACO1 ADGB ADPRHL1 ALDH3B1 ALG11 ALG12 ANKFY1 ANP32A AP2A1 AQP7 ARPP21 ASAP3 ASPH ATG10 ATRN B3GALT5 BBS5 BMP2K C2orf15 CABLES1 CCDC85C CCHCR1 CD8B2 CDK13 CEP57L1 CILP CIRBP CLIP1 CLVS2 COL27A1 COPS7A COXFA4L2 CRISPLD2 CTBS CYBC1 CYP4B1 DFFA DHDH DLGAP1 DNAJC2 DNASE1 DUOX1 DUS3L DYNAP EEF1AKMT4 ERBB3 FAM193B FAM240A FAM78B FAN1 FBF1 FCGR2A FHL2 FLT3 G3BP2 GHRHR GLI2 GOLGA6A GOLGA6L10 GOLGA8A GOLGA8O GPATCH2L GRM7 GSN HADHA HAS3 HDAC8 HDDC3 HDHD2 HEMK1 HERC4 HEYL HIPK2 HOXA3 HSD17B4 IBA57 IGF2BP3 IKZF3 IL6ST ITGB1BP1 ITPR1 KANK4 KAT2A KCNH1 KCTD13 KCTD15 KCTD20 KCTD7 KDM7A KIF15 KLHDC4 KREMEN2 LARP4B LATS1 LDLR LGMN LIN52 LIPG LMTK1 LRP4 MCM8 METTL16 MICAL3 MOXD1 MPDU1 MRNIP MRPL21 MS4A13 MS4A6A MSH3 MSH6 MXD3 MYO5A MYO6 NAP1L1 NBPF10 NBPF12 NBPF15 NF2 NOLC1 NRIP3 NTMT1 PCDHA4 PEF1 PIGT PLCG1 POGLUT1 PPIE PRELP PRKAB2 PSTPIP1 PTGS1 PTPRT PUS10 RAD51AP1 RGMA RGS6 RSPO3 RWDD1 SCRG1 SEC16B SEC23IP SEL1L SEPTIN3 SEPTIN7 SGMS2 SH3YL1 SIAH2 SIRT3 SLC19A3 SLC23A3 SLC24A4 SLC25A26 SLC35G1 SLC38A12 SLC50A1 SMARCC1 SMIM3 SNPH SNX1 SPATA20 SPIRE1 SPSB4 ST8SIA2 STARD5 STK25 STPG1 TAFA1 TBC1D32 TCF4 TENT4B THAP8 TMC5 TMEM192 TMEM86A TOM1 TRAK1 TRAPPC1 TSPAN3 TUT4 TXNDC15 UBXN2A ULK3 UPB1 USP44 USP53 VAX2 WDR7 WDR72 XKR8 ZFYVE21 ZNF189 ZNF211 ZNF276 ZNF383 ZNF500 ZNF568 ZNF592 ZNF616 ZNF652 ZSCAN18 ZSCAN23
